Source: Rummagene, which extracts columns of genes from supplementary tables. Genes are given as human symbols even where the study used another organism, and not in the table's order.

Genes (11): GAPDH, IL15, IL7, IL12B, IL2, VEGFA, KRAS, IL17A, DDR1, IL10, IL18
Column: CAS-113-3672-s002.docx-2-Gene
Caption: The target sequences for DDR1 siRNA and IL‐18 siRNA sequences are listed in Table **S1**  Table S1  Click here for additional data file

Paper: PMC9633303
